Source: Rummagene, which extracts columns of genes from supplementary tables. Genes are given as human symbols even where the study used another organism, and not in the table's order.

Genes (104): ABCD3, AFG3L2, AHNAK, AKAP1, ALDH3A2, ANKS6, ARID3B, ARMC10, ATP5F1B, BAZ2A, BCLAF1, BUB1B, CCT8, CEP170, CFDP1, CHD7, CISD1, COMTD1, COPG2, CTTN, CYB5A, CYB5B, DDX3X, DDX42, DDX46, DLGAP5, DNM1L, DPYSL4, ECD, EIF5, ELP4, FASN, FEN1, FKBP3, FKBP8, FLNA, GOLGA3, GSPT1, IBTK, IK, IRS4, ISY1, KHSRP, LARP1, LIMA1, MAVS, MCCC1, MDM2, MFF, MTMR6, MTNAP1, MTOR, NONO, NUDC, NUP133, OCIAD1, PC, PDAP1, PEX19, PGRMC1, PGRMC2, PLEKHA1, POLDIP3, PSMD12, RANBP2, RANGAP1, RPA1, RPAP3, RPS3A, SCYL2, SERBP1, SF3A1, SKP1, SLC25A5, SNAP29, SNRPA1, SNRPE, SPAG9, STBD1, STEEP1, SYAP1, TAGLN2, TBCB, TDRKH, TEX2, TFIP11, TIPRL, TMPO, TNRC6A, TOMM20, TOMM5, TOX4, TP53, TRIM4, TRIR, UBXN4, USP30, VAMP2, VCPIP1, WDR70, YKT6, ZC3HAV1, ZMAT2, ZYX
Column: oc6b00137_si_003.xlsx-hypergeometric-Unnamed_1
Caption: oc6b00137_si_003.xlsx

Genes (78): AHNAK, ARID3B, ARPIN, BAZ2A, BCLAF1, BUB1B, CCT8, CEP170, CFDP1, CHD7, CNOT11, COPG2, CTTN, DDX3X, DDX42, DDX46, DLGAP5, DPYSL4, ECD, EIF5, ELP4, FASN, FEN1, FKBP3, FLNA, GSPT1, HNRNPF, IBTK, IK, IRS4, ISY1, KHSRP, KNOP1, LARP1, LIMA1, MCCC1, MTMR6, MTOR, NONO, NUDC, PC, PCNP, PDAP1, PGRMC1, PGRMC2, PKM, PLEKHA1, POLDIP3, PSMD12, RANBP2, RANGAP1, RPA1, RPAP3, RPS3A, SART1, SERBP1, SF3A1, SF3B2, SKP1, SNAP29, SNRPA1, SNRPE, SPAG9, STEEP1, TAGLN2, TBCB, TCOF1, TFIP11, TIPRL, TMPO, TOX4, TRIR, USP15, VAMP2, VCPIP1, WDR70, ZMAT2, ZYX
Column: oc6b00137_si_002.xlsx-Figure_2A-Gene
Caption: oc6b00137_si_002.xlsx

Genes (326): ABI1, ACIN1, ACOT1, ACTB, ADAT1, ADNP, ADO, AFDN, AHNAK, ANKRD28, ARFGAP1, ARHGAP21, ARHGAP35, ARHGEF12, ARID2, ARPC2, ARPIN, ATG2B, ATP6AP2, ATXN2L, BAZ1B, BAZ2A, BCLAF1, BOD1L1, BRIP1, BTF3, BUB1B, C1orf52, CALD1, CBFB, CCAR2, CCDC124, CCDC50, CCDC6, CCT8, CD2AP, CDC5L, CDV3, CENPC, CEP170, CFDP1, CHAMP1, CHD7, CHMP2B, CHMP4B, CHMP5, CIAPIN1, CLINT1, CNN3, CNOT11, CNOT12, COPG2, CRKL, CRTC1, CRY1, CSDE1, CSRP2, CSTF2T, CTNNBIP1, CTTN, DBNL, DCP1A, DCP1B, DCTN4, DDX3X, DDX46, DHX29, DIDO1, DLGAP5, DPYSL2, DPYSL3, DPYSL4, DSP, DUT, ECD, EEF1B2, EEF2, EEF2K, EFHD2, EIF3G, EIF4A1, EIF4B, EIF4G1, EIF4G3, EIF4H, EIF5, ELAVL3, ELOA, ELP4, ENSA, EPB41, EPB41L2, EPB41L3, EPN1, ESF1, ETF1, EXOC4, EXOSC10, FAM32A, FASN, FEN1, FHL1, FKBP3, FKBP4, FLNA, FNBP4, FUS, FXR2, G3BP1, GAK, GEMIN5, GIGYF2, GOLGB1, GPALPP1, GPRIN1, GSPT1, GSTO1, GTF2E2, GTF2F2, GTF2I, HCFC1, HDGFL2, HDLBP, HIVEP1, HLCS, HNRNPF, HNRNPM, HNRNPU, IPO7, IRF2BP1, IRS2, IRS4, JPT1, KEAP1, KHSRP, KIAA1549, KIF5B, KLC2, KNOP1, KRT18, LARP1, LBR, LTV1, LYPLA2, MACF1, MAGOHB, MAP1B, MAP4, MAP7D3, MAPRE1, MAPRE2, MAPT, MARF1, MAVS, MCCC1, MFAP1, MOB3B, MRE11, MTMR6, MTOR, MYO6, NAT10, NDRG1, NEBL, NELFE, NFATC2IP, NHLRC2, NKAPD1, NOL8, NOLC1, NONO, NOPCHAP1, NPM1, NSFL1C, NUCKS1, NUCLEOLIN, NUDC, NUDCD3, NUDT21, NUDT5, NUP153, NUP155, ORC2, OSBPL8, PABPC1, PABPN1, PAICS, PALLD, PC, PCBP1, PCBP2, PCCA, PCNP, PDAP1, PDCD4, PDCD5, PDLIM1, PDLIM3, PDLIM5, PDLIM7, PGRMC2, PHAX, PHF5A, PKM, PLEKHA1, PNISR, PNN, POLR2M, PPP1R10, PPP4R3A, PRKAR2A, PRPF8, PRRC2A, PRRC2C, PSMD1, PSMD12, PTPN11, PUF60, R3HCC1L, RABL3, RAF1, RAI14, RALGAPB, RAN, RANBP2, RANBP3, RANGAP1, RBBP6, RBM27, RCC2, REPS1, REXO4, RPA1, RPS21, RPS27A, RPS3A, SAFB, SART1, SART3, SCML2, SCYL3, SEPTIN9, SERBP1, SF3B1, SF3B2, SH3D19, SHTN1, SIN3B, SMARCE1, SMNDC1, SNAP29, SNRPA1, SNRPE, SNW1, SNX1, SON, SPAG7, SPAG9, SPART, SPEN, SPTAN1, SRP54, SRSF11, STAM2, STAU1, STEEP1, STIP1, STMN1, STMN2, SUGP2, SWAP70, TAF3, TAF7, TAGLN2, TANC1, TBCB, TCOF1, TFDP1, TFIP11, THRAP3, TIPRL, TLE1, TLE3, TLN1, TMPO, TNIK, TNIP1, TOX4, TPM3, TPX2, TRIM36, TRIM56, TRIM9, TRIR, TRMT5, TTC28, TWF1, TWF2, UBAP2L, UBE2O, USP15, USP7, UTRN, VAMP2, VANGL1, VAPB, VCPIP1, VIM, WDR36, WDR43, WDR70, XAB2, YKT6, YLPM1, YTHDF2, ZBTB33, ZC3H15, ZC3HAV1, ZDBF2, ZFAND6, ZFR, ZMAT2, ZNF318, ZNF451, ZRANB2, ZYX
Column: oc6b00137_si_002.xlsx-FRB-R-Rep1-Gene
Caption: oc6b00137_si_002.xlsx

Genes (341): ABI1, ABLIM1, ACIN1, ACOT1, ADNP, ADO, AFDN, AGFG1, AHNAK, AKAP1, ALG13, ANKRD28, ARFGAP1, ARFGAP3, ARHGAP35, ARHGEF12, ARID3B, ARPC2, ARPIN, ATG2B, ATP6AP2, ATXN2L, BASP1, BAZ1B, BAZ2A, BCLAF1, BET1, BOD1L1, BRIP1, BTF3, BUB1B, C1orf198, C1orf52, CACYBP, CALD1, CCAR2, CCDC124, CCNK, CCT2, CCT8, CD2AP, CDC5L, CDV3, CENPC, CEP170, CFDP1, CHAMP1, CHD7, CHMP2B, CHMP4B, CIAPIN1, CLINT1, CNN3, CNOT11, CNOT12, COPG2, CPSF6, CRACD, CRK, CSDE1, CSRP2, CSTF2T, CTNNBIP1, CTTN, DBNL, DCP1A, DCTN4, DDX3X, DDX42, DDX46, DDX5, DHX29, DIDO1, DIP2A, DLGAP5, DNMT1, DPYSL2, DPYSL3, DPYSL4, DSC2, DSP, DUT, ECD, EEF2, EEF2K, EFHD2, EGLN1, EIF3G, EIF4A1, EIF4B, EIF4G1, EIF4G3, EIF4H, EIF5, ELOA, ELP4, ENSA, EPB41, EPB41L2, EPB41L3, EPN1, ESF1, EXOC4, EXOSC10, FAM32A, FAM91A1, FASN, FEN1, FHL1, FKBP3, FLNA, FNBP4, FUS, FXR2, G3BP1, GAB1, GAK, GEMIN5, GIGYF2, GOLGB1, GPATCH8, GPRIN1, GSPT1, GSTO1, GTF2F2, GTF2I, HCFC1, HDGFL2, HDLBP, HGS, HINT1, HIVEP1, HLCS, HNRNPF, HNRNPM, HNRNPU, IBTK, IRS2, IRS4, JPT1, KEAP1, KHSRP, KIAA1671, KIF5B, KLC2, KNOP1, KRT18, LARP1, LBR, LMNB1, LSG1, LUZP1, LYPLA2, LYPLAL1, MAP1B, MAP4, MAP7D3, MAPRE1, MAPRE2, MAVS, MCCC1, MED1, MIA3, MKI67, MRE11, MRTFB, MTDH, MTMR6, MTOR, MYBL2, MYO6, N4BP1, NDRG1, NEBL, NEDD8, NELFE, NFATC2IP, NFXL1, NOL8, NOLC1, NONO, NOPCHAP1, NPM1, NSFL1C, NUCKS1, NUCLEOLIN, NUDC, NUDCD3, NUDT21, NUDT5, NUP153, NUP155, ORC2, OSBPL8, PABPC1, PABPN1, PAICS, PAIP1, PAK2, PAK4, PALLD, PC, PCBP1, PCCA, PCNP, PDAP1, PDCD5, PDLIM1, PDLIM3, PGRMC1, PGRMC2, PHF5A, PIP4K2A, PKM, PLEKHA1, PNN, POLR2M, PPP1R10, PRKAR2A, PRRC2A, PRRC2C, PSMD1, PSMD12, PTPN11, PUF60, R3HCC1L, RAB11FIP5, RABL3, RAD18, RANBP2, RANBP3, RANGAP1, RBBP6, RBM26, RBM27, RCC2, REPS1, RPA1, RPAP3, RPL24, RPLP2, RPS27A, RPS3A, RRP1B, SAFB, SART1, SART3, SCAF11, SCIN, SCML2, SCRIB, SCYL3, SEPTIN9, SERBP1, SF3A2, SF3B1, SF3B2, SFSWAP, SH3D19, SH3PXD2B, SHTN1, SIN3A, SLK, SMARCE1, SNAP29, SND1, SNRPA1, SNRPE, SNW1, SNX1, SNX2, SORBS2, SPAG7, SPAG9, SPART, SPEN, SRSF11, STAM2, STEEP1, STIP1, STMN1, STMN2, SUB1, SWAP70, TACC1, TAF1, TAF7, TAGLN2, TANC1, TASOR, TBC1D10B, TBCB, TBCEL, TCOF1, TFDP1, TFIP11, THOC2, TIPRL, TJP1, TLE1, TLN1, TMPO, TNIK, TOX4, TPM3, TPX2, TRIM56, TRIR, TRMT5, TTC28, TWF2, UBAP2L, USP15, USP48, USP7, UTRN, VAMP2, VANGL1, VAPB, VCPIP1, VIM, WARS1, WDR36, WDR70, XRCC1, YJU2, YLPM1, YTHDC2, YTHDF2, ZBTB33, ZC3H15, ZC3HAV1, ZC3HC1, ZDBF2, ZFAND6, ZFR, ZMAT2, ZNF318, ZNF512B, ZRANB2, ZYX
Column: oc6b00137_si_002.xlsx-FRB-R-Rep2-Gene
Caption: oc6b00137_si_002.xlsx

Genes (443): ABI1, ACIN1, ACOT1, ADAT1, ADD3, ADNP, ADO, AFDN, AGFG1, AHNAK, AKAP1, ANKRD28, AP3S1, APEH, ARFGAP1, ARHGAP21, ARHGAP35, ARHGEF12, ARID2, ARID3B, ARNT2, ARPC2, ARPIN, ATF7IP, ATG2B, ATG4C, ATP6AP2, ATXN2L, AVEN, BASP1, BAZ1B, BAZ2A, BCLAF1, BCOR, BET1L, BOD1L1, BRIP1, BTF3, BUB1B, C1orf198, C1orf52, CACYBP, CALD1, CAMKK1, CAMSAP1, CBX2, CCAR2, CCDC124, CCDC6, CCNT1, CCT2, CCT8, CD2AP, CDC5L, CDV3, CENPC, CEP170, CEP55, CFDP1, CHD7, CHD8, CHMP2B, CHMP5, CIAPIN1, CLASP1, CLCC1, CLINT1, CNN3, CNOT11, COPG2, CPNE8, CRTC1, CRY1, CSDE1, CSRP2, CSTF2T, CTNNBIP1, CTTN, CWC15, DACH1, DBNL, DCP1A, DCP1B, DCTN2, DCTN4, DDHD2, DDX11, DDX17, DDX27, DDX3X, DDX42, DDX46, DEDD2, DHX29, DHX9, DIAPH3, DIDO1, DIP2A, DLGAP5, DNAJA2, DNMT1, DPYSL3, DPYSL4, DSC2, DSG2, DUT, ECD, EEF1D, EEF2, EEF2K, EFHD2, EHBP1, EIF3G, EIF4A1, EIF4B, EIF4G1, EIF4G2, EIF4G3, EIF5, ELOA, ELP4, ENSA, ENTR1, EPB41L2, EPB41L3, EPN1, ERBIN, ERC1, ESF1, EXOSC10, FAM107B, FAM32A, FAM91A1, FASN, FHL1, FLNA, FOXC1, FUBP1, FUBP3, FUS, FXR2, G3BP1, GAK, GATAD2B, GEMIN5, GIGYF2, GNL2, GNL3L, GOLGB1, GPALPP1, GPATCH8, GPHN, GPRIN1, GSE1, GSPT2, GSTO1, GTF2E2, GTF2F2, GTF2I, HCFC1, HDGFL2, HDLBP, HINT1, HIVEP1, HLCS, HNRNPA1, HNRNPF, HNRNPH1, HNRNPM, HNRNPU, HNRNPUL1, HSPA8, IBTK, IK, IRF2BP1, IRS4, ISY1, JPT1, KDM3B, KEAP1, KHSRP, KIAA1549, KIF5B, KLC2, KMT2B, KNOP1, KRT18, LARP1, LATS2, LBR, LEMD3, LIG3, LIMA1, LIMCH1, LMNB1, LRCH2, LSG1, LTV1, LUZP1, LYPLA2, MAP1B, MAP4, MAP4K5, MAP7D3, MAPRE1, MAPRE2, MAPT, MARF1, MCAM, MCCC1, MFAP1, MIA3, MKI67, MLH1, MOB3B, MORC2, MRE11, MRTFB, MTDH, MTMR6, MTOR, MYBL2, MYH9, N4BP1, NAA50, NAT10, NCK2, NCOR1, NEBL, NEDD8, NELFE, NFATC2IP, NFYA, NHLRC2, NIPBL, NKAPD1, NOL8, NOLC1, NONO, NOP53, NOPCHAP1, NOSIP, NPM1, NSD3, NSFL1C, NSRP1, NUCLEOLIN, NUDC, NUDCD3, NUDT21, NUDT5, NUP153, NUP155, NUP214, NUP50, NVL, OCLN, ORC2, OSBPL8, PABPN1, PALLD, PARP1, PC, PCBP1, PCCA, PCM1, PCNP, PDAP1, PDCD5, PDLIM1, PDLIM3, PDLIM5, PEX19, PGRMC1, PGRMC2, PHAX, PHF10, PHF5A, PKM, PLEKHA1, PNN, POLA1, POLDIP3, POLR2M, PPM1G, PPP1CA, PPP1R10, PPP4R3A, PRCC, PRKAR2A, PRPF3, PRPF8, PRRC2A, PRRC2C, PSMD1, PSMD12, PSMD8, PSME3, PTPN11, PUF60, PXN, RABL3, RAD18, RAD51AP1, RALGAPA1, RANBP1, RANBP2, RANBP3, RANGAP1, RAVER1, RBBP6, RBM10, RBM17, RBM27, RBM33, RBM39, RCC2, REPS1, REXO4, RNF113A, RPA1, RPAP3, RPL24, RPLP2, RPS21, RPS3A, RRP1B, SAFB, SART1, SART3, SCIN, SCML2, SDAD1, SEPTIN9, SERBP1, SF3A1, SF3B1, SF3B2, SFPQ, SFSWAP, SH3D19, SIN3A, SIN3B, SKP1, SLK, SMARCA4, SMNDC1, SNAP29, SND1, SNRPA1, SNRPC, SNRPE, SNW1, SNX1, SON, SPAG9, SPART, SPEN, SRP54, SRSF11, STAM2, STEEP1, STIP1, STMN1, STMN2, SUGP1, SUGP2, SUGT1, SURF6, SYAP1, TAF1, TAF2, TAF3, TAF7, TAGLN2, TANC1, TBC1D5, TBCB, TCOF1, TDRD3, TFDP1, TFE3, TFIP11, THOC2, THOC7, THRAP3, TLE1, TLE3, TMPO, TNIK, TNIP1, TOX4, TPM1, TPM3, TPR, TPX2, TRIM25, TRIM28, TRIM56, TRIR, TTC28, TWF1, TWF2, UBAP2L, UBE2O, UBXN7, USP15, USP48, USP7, UTRN, VAMP2, VANGL1, VANGL2, VAPA, VAPB, VCPIP1, VIM, WDR33, WDR36, WDR43, WDR70, XAB2, XRCC1, YKT6, YLPM1, YTHDC2, YTHDF2, ZBTB33, ZC3H14, ZC3H15, ZC3HAV1, ZDBF2, ZFAND6, ZFR, ZHX3, ZMAT2, ZMYND8, ZNF318, ZNF451, ZNF622, ZNF776, ZRANB2, ZYX
Column: oc6b00137_si_002.xlsx-FRB-NoR-Rep1-Gene
Caption: oc6b00137_si_002.xlsx

Genes (464): ABI1, ACIN1, ADAT1, ADD2, ADNP, AFDN, AGFG1, AHNAK, AIP, AKAP1, ALYREF, ANKLE2, ANKRD28, AP3S1, APEH, ARFGAP1, ARFGAP3, ARHGAP21, ARHGAP35, ARHGEF12, ARID3B, ARNT2, ARPIN, ATG2B, ATG4C, ATXN2L, ATXN7L1, BAZ1B, BAZ2A, BCLAF1, BCOR, BOD1L1, BRIP1, BTF3, BUB1B, C1orf198, C1orf52, CACYBP, CALD1, CAMKK1, CAPN7, CBFB, CBX2, CCAR2, CCDC124, CCDC50, CCDC6, CCNT1, CCT5, CCT8, CD2AP, CDC5L, CDK16, CDK7, CDV3, CENPC, CEP170, CFDP1, CHAMP1, CHD7, CHERP, CHMP2B, CHMP4B, CHMP5, CIAPIN1, CLASP1, CLINT1, CNN3, CNOT11, CNOT12, COPG2, CPNE8, CPSF6, CRACD, CRACR2A, CREB1, CRK, CRKL, CRTC1, CRY1, CSDE1, CSRP2, CSTF2T, CTNNBIP1, CTTN, CWC15, CZIB, DACH1, DBNL, DCTN2, DDHD2, DDX11, DDX27, DDX3X, DDX41, DDX42, DDX46, DDX5, DENND4C, DHX29, DHX9, DIAPH3, DIDO1, DIP2A, DLGAP5, DNAAF2, DNAJA2, DNAJC9, DNMT1, DPY30, DPYSL3, DPYSL4, DSC2, DSP, DUT, EEF1D, EEF2, EEF2K, EFHD2, EHBP1, EIF3G, EIF4A1, EIF4B, EIF4G1, EIF4G2, EIF4G3, EIF4H, EIF5, ELOA, ELP4, EMD, ENAH, ENSA, ENTR1, EPB41L2, EPB41L3, EPN1, ERBIN, ERC1, ERICH1, ESF1, EXOC3, EXOC4, EXOSC10, FAM32A, FAM91A1, FASN, FEN1, FHL1, FIP1L1, FKBP3, FLNA, FNBP4, FUBP1, FUBP3, FUS, FXR2, G3BP1, GAB1, GAK, GATAD2B, GEMIN5, GIGYF2, GNL3L, GOLGB1, GPATCH8, GPHN, GPKOW, GPRIN1, GSE1, GSPT1, GSTO1, GTF2E2, GTF2F2, GTF2I, HABP4, HCFC1, HDGFL2, HDLBP, HINT1, HIVEP1, HLCS, HMMR, HNRNPA1, HNRNPF, HNRNPH1, HNRNPL, HNRNPM, HNRNPU, HSPA8, IBTK, IGF2BP1, IK, IPO7, IRS4, ISY1, JPT1, KEAP1, KHSRP, KIAA1549, KIF15, KIF5B, KLC2, KMT2B, KNOP1, KRT18, LAP3, LARP1, LATS2, LBR, LEMD3, LIG3, LIMA1, LIMCH1, LMNB1, LSG1, LSM12, LTV1, LUZP1, MAP1B, MAP4, MAP4K5, MAP7D3, MAPRE1, MAPRE2, MAPT, MARF1, MCCC1, MFAP1, MIA3, MIS18A, MKI67, MORC2, MRE11, MRTFB, MTMR6, MTOR, MYBL2, N4BP1, NCOA3, NCOR1, NCOR2, NEBL, NELFE, NFATC2IP, NFXL1, NFYA, NKAPD1, NME2, NMT1, NOL8, NOLC1, NONO, NOPCHAP1, NOSIP, NPM1, NSD1, NSFL1C, NUCKS1, NUCLEOLIN, NUDC, NUDCD3, NUDT21, NUDT5, NUFIP2, NUP153, NUP155, NUP210L, NUP50, PABPC1, PABPN1, PAK4, PALLD, PARP1, PAWR, PC, PCBP1, PCCA, PCNP, PDAP1, PDCD5, PDLIM1, PDLIM3, PDLIM5, PDS5A, PGRMC1, PGRMC2, PHAX, PHF10, PHF5A, PIK3AP1, PKM, PLEKHA1, PNISR, PNN, POLDIP3, POLR2M, PPM1G, PPP1CA, PPP1R10, PPP1R12A, PPP4R3A, PRCC, PRIM1, PRKAR2A, PRPF31, PRPF8, PRR5, PRRC2A, PRRC2C, PSMD12, PTPN11, PTPN13, RABL3, RAD18, RANBP2, RANBP3, RANGAP1, RAVER1, RBBP6, RBM17, RBM22, RBM26, RBM27, RBM33, RBMX, RCC2, REPS1, REXO4, RNF113A, RPA1, RPAP3, RPL24, RPS20, RPS21, RPS3A, RRP1B, RSRC2, SAFB, SART1, SART3, SCML2, SEPTIN9, SERBP1, SF3A1, SF3B1, SF3B2, SFSWAP, SH3D19, SH3GL1, SHTN1, SIN3A, SKA3, SKP1, SLC4A1AP, SLU7, SMARCE1, SMG9, SMNDC1, SNAP29, SND1, SNRPA1, SNRPC, SNRPE, SNW1, SNX1, SON, SPAG7, SPAG9, SPART, SPEN, SQSTM1, SRP54, SRSF11, STAU1, STEEP1, STIP1, STMN1, STMN2, SUB1, SUGP2, SUGT1, SURF6, TAF15, TAF7, TAGLN2, TANC1, TASOR, TBC1D10B, TBC1D5, TBCB, TBL3, TCOF1, TDRD3, TEAD1, TES, TFDP1, TFE3, TFIP11, THOC2, THRAP3, TIPRL, TJP1, TK1, TLE1, TLE3, TLN1, TMEM230, TMPO, TNIK, TOX4, TPX2, TRIM28, TRIM36, TRIM56, TRIP12, TRIR, TRMT5, TTC28, TTF2, TWF1, TWF2, U2SURP, UBAP2L, UBE2C, UBE2O, UBFD1, UBXN7, USP15, USP48, USP7, UTRN, VAMP2, VANGL1, VANGL2, VAPB, VARS1, VCPIP1, VIM, WBP11, WDR36, WDR43, WDR70, XRCC1, YJU2, YLPM1, YTHDF1, YTHDF2, ZBTB33, ZC3H15, ZC3HAV1, ZDBF2, ZFAND6, ZFR, ZMAT2, ZNF184, ZNF281, ZNF318, ZNF451, ZNF638, ZNF687, ZNF776, ZRANB2, ZYX
Column: oc6b00137_si_002.xlsx-FRB-NoR-Rep2-Gene
Caption: oc6b00137_si_002.xlsx

Paper: PMC4999972
